Paper: PMC11576471
Source: Rummagene, which extracts columns of genes from supplementary tables. Genes are given as human symbols even where the study used another organism, and not in the table's order.

Column: Table_2.xlsx-Supplementary_Table_2-gene_symbol
Genes (348): TUBA1C KITLG GPX1 TAGLN3 THBS1 UPP1 FILIP1L CNMD SYBU TNFRSF10B MTHFD1L ETV5 EIF2S2 SMCO4 H4C3 NQO1 COL1A2 ARL2 CFAP57 PODXL AXL CNN2 SELENOM LPAR1 TMEM88 CFAP206 ACSL6 DCX RRP12 CNRIP1 PDE1A HEXB SLC17A6 EGF GRIA2 RASSF8 HPS1 INPP4B DMRTA2 CNR1 SERPINE1 RELN H2BC9 BTG2 SLC7A5 ANKRD45 ACTA2 FGF7 EIF4EBP1 EBF2 GADD45A SLC39A14 S100A6 SLC3A2 ATXN2L XBP1 LHX9 TPM1 ARRDC4 RFX4 NSG2 SLC1A3 SNTB1 KDELR3 CLEC2A PRDM1 POR SLC4A5 RAD23A TM4SF18 ZNF185 FILIP1 NIBAN1 HSPA4L SLC39A8 ZMAT3 LMO2 CDH3 LRRN3 ABHD11 BBS9 BBC3 SMS ISCU TGFBI SEC61A1 EPHA2 ABCC5 FGF9 SBF2 TIGAR PMAIP1 RHBDL3 EPCAM HERC3 LAMP3 SULF2 FAS ZNF395 GASK1B SERPINE2 SESN1 CA3 CALCB ANXA1 NDRG2 EGR1 ADSS2 SERINC5 RGS5 PTPRM DNER F11R SLC7A1 ACTA1 KLRF2 PHYH TSTD1 POU3F2 SNAP25 HTR2C APOE CPNE4 CPNE8 ANXA2 MAPKAP1 PHLDA3 ULBP1 CDH8 FBXO22 STC2 KRT18 NREP NEUROD1 PROM1 DIPK1A NOS2 INA CYB5R2 SHMT2 LRRC17 PHACTR2 CDKN1A PMEL JDP2 RND3 SPP1 F2RL2 SVOP SPINT2 VEGFA DLK1 NSUN7 ANXA4 SELENOP RUNX1T1 YARS1 RFK DDR2 TUNAR ACTR3B SPOCK3 CAMKK2 STX3 TNFRSF12A SAT1 ABCB1 MAMDC2 DDIT4 PDIA4 LIF CCND1 CHAC1 RRM2B RTN1 PTCHD4 SLC44A5 SPATA18 PTPMT1 ANKRD34B PSPH PLAAT3 PCK2 ANXA3 IFITM1 GALP NMRK2 CRB1 ITGAV CAPN6 ARL6IP4 TEKT2 ST7L YBX3 EBF1 HTATIP2 CNN1 ZNF396 H1-0 SDC4 TFPI2 MAB21L1 RNLS SGTA FGFBP3 ZFP36 HSPA9 ELAVL2 SERPINH1 FOS DNAJA4 ASCC3 AEN GATM CNTN2 CEP85L RARB GPC5 TMEM151B QPCT LRP2 TMCC3 FAM43A TUBB2A GPC3 CCDC62 IGFBPL1 TIMP3 PLCD1 SCRG1 TPM2 LGR5 QPRT MYH9 HSD17B14 UBXN10 ASNS ST6GAL1 B3GALT2 LGI1 INPP5D CMBL TRAIP PPCS COL1A1 LRGUK NEUROD4 GMNC MFAP4 TXNIP LAMB1 DDIT3 XPC ACKR3 TAGLN FAM3C EPHA3 SLC7A11 SAMD3 WFDC2 NRP1 KIF1A BST2 DRC2 HERPUD1 TMEM35B RBM43 SLC30A5 S100A11 TRANK1 PFKP C1S FTL SERPINF1 AMBN ENKUR SPMIP5 GINS3 L1TD1 PI15 SESN2 ATF5 CFLAR DUSP6 TSHZ1 ESM1 TRIM22 LDB2 GABRG2 ST18 RSPH4A TBL2 CCN2 VRK2 AMHR2 SMIM29 PLK2 LRATD2 TCIM GRIA1 TRIB3 ANKRD33B XPOT NSG1 ICAM1 PAK5 DDB2 EMB AGO1 ACTC1 DCC STOM SCG3 BEND4 NUAK2 NTF3 CTH DRAM1 TNFRSF10D CCN1 SQSTM1 FAP PHLDB2 ZNF112 TMEM144 PPP1R17 UNC5C DNAH14 PDGFA TAL2 THAP8 MPP1 KCNK2 GDPD2 PIR BCL11A CFAP54 TEX26 SLC1A5 NEUROG2 MTMR8 FSTL5 ASS1 EOMES SLC4A11 MTHFD2 ELAVL4 ZNF587B
